Paper: PMC9588365
Gene lists read by software from the paper's tables and supplementary files (Rummagene). Names were converted to human gene symbols, whatever the organism studied; row order is not kept.

Column: ECAM2022-4161235.nxml--Hub_genes
Caption: act as ligands and receptors, respectively. The result of molecular docking is shown in **Table 1**  Docking results between active ingredients and hub genesCCL2MMP9IL6IL1BTNFCXCL8
Genes (6): CCL2, CXCL8, IL1B, IL6, MMP9, TNF
